Paper: PMC5803421
Gene lists read by software from the paper's tables and supplementary files (Rummagene). Names were converted to human gene symbols, whatever the organism studied; row order is not kept.

Column: v1.xml-Table_1-Unnamed_0
Genes (10): F5, ATP5PF, F12, F3, F11, F9, F10, F7, F2, F8
